Gene lists read by software from the paper's tables and supplementary files (Rummagene). Names were converted to human gene symbols, whatever the organism studied; row order is not kept.

Genes (13): RPS13, RPS15, RPS16, RPS17, RPS20, RPS21, RPS24, RPS25, RPS26, RPS27, RPS28, RPS29, RPS5
Column: pone.0009547.s009.doc-1-SNP_Y
Caption: groups from part (A). The P values pertaining to the CN versus SZ comparisons (**Table S7**)  P-value for gender differences and disease association in terms of LD and haplotype frequencies.(1.08 MB DOC)  Click here for additional data file

Paper: PMC2833194
